Paper: PMC13816472
Source: Rummagene, which extracts columns of genes from supplementary tables. Genes are given as human symbols even where the study used another organism, and not in the table's order.

Column: IID3-14-e70601-s002.xlsx-Table_S2-Table_S2_Differentially_expressed_genes_between_the_luteolin_group_and_the_model_group
Genes (846): ABCA1, ABCA10, ABCA12, ABCA4, ABCG1, ABCG2, ACACB, ACER3, ACKR3, ACP5, ACSS1, ACTBL2, ACTG1, ACTN1, ADA, ADAM23, ADAM28, ADAMTS12, ADAMTS13, ADAMTS4, ADAMTSL4, ADGRL3, ADM, ADM2, AFAP1L1, AGMO, AGTRAP, AIFM3, AKR1B10, ALDH1A1, ALDH2, ALK, ALOXE3, ALPG, ALPP, AMIGO2, AMTN, ANGPTL4, ANK1, ANKK1, ANKRD2, ANKRD20A1, ANKRD22, ANTXR2, ANXA3, AOAH, AOC1, APCDD1, APOBEC3B, APOL1, APP, AR, AREG, ARG2, ARHGAP33, ARHGAP42, ARHGEF6, ARID3A, ARL14, ARMCX3, ARNT2, ARPIN, ARSA, ASAP3, ASB2, ATP10B, ATP2B2, ATP6V1B1, B3GALT5, BACH1, BASP1, BBOX1, BCL2A1, BCL3, BCL6, BEX2, BEX5, BFSP1, BGN, BHLHE41, BIRC3, BMAL2, BMP3, BMP4, BMP7, BNIP3, BRINP3, BSN, C1QTNF1, C1R, C1RL, C1S, C22orf23, C3, CACNG4, CADM2, CAPN5, CAPN8, CARMIL2, CASP14, CASP5, CASQ2, CASZ1, CBARP, CBLN3, CBR3, CBX6, CCDC3, CCDC69, CCDC71L, CCDC85A, CCL5, CCN3, CD14, CD160, CD47, CD55, CD59, CD74, CD83, CDC42EP5, CDH10, CDH3, CDK11A, CDKN2C, CEACAM5, CEACAM6, CEBPA, CEBPD, CEP112, CFAP210, CFAP61, CFB, CFLAR, CHAC1, CHI3L2, CIITA, CIMAP1B, CLDN17, CLDN8, CLIC3, CLIC4, CLMN, CLU, CMKLR2, CMTM3, CNBD2, CNGB1, CNTNAP1, COL12A1, COL16A1, COL5A1, COL5A3, COL8A1, COL9A2, COXFA4L2, CPA4, CPD, CPVL, CRACDL, CRNN, CSF1, CSF3, CSN2, CSRNP1, CSTA, CTSB, CTSC, CTSF, CTSS, CXCL1, CXCL16, CXCL3, CXCL6, CXCL8, CYB5R2, CYP24A1, CYP26A1, CYP26B1, CYP27B1, CYP2B6, CYP2F1, CYP4B1, CYP4F12, DAB2, DAPK1, DAPL1, DCN, DDN, DENND2B, DENND5B, DEPP1, DGAT2, DHRS12, DHRS7, DIPK1B, DISP1, DISP2, DKK1, DLX5, DLX6, DMC1, DMRT2, DNAJB9, DNASE1L3, DOCK11, DOCK8, DPYD, DRAM1, DRD5, DSC1, DSG1, DSG4, DUSP8, DYRK3, DYSF, E2F2, E2F8, EBI3, ECM2, EDAR, EDN1, EDN2, EDNRA, EEPD1, EGFL6, EGLN3, EGR1, EIF5A2, ELK3, EML5, EMP1, EN1, ENKUR, ENO2, ENTPD3, EPHB1, EPN3, ERN1, ERO1A, ERO1B, ETNK2, ETS1, ETS2, ETV5, EYA1, F2R, F3, F5, FAAH2, FAM167A, FAM167B, FAM222A, FAM78A, FAM89A, FAP, FBP1, FBXO32, FCGRT, FDCSP, FERMT1, FGD2, FGF11, FGF13, FGF14, FIBCD1, FIBIN, FILIP1L, FKBP5, FLI1, FLOT2, FMO1, FMO2, FMO3, FN1, FNDC3B, FOLR3, FOS, FOSB, FOXN1, FOXO6, FOXP2, FREM2, FUT3, FZD8, GABRP, GALC, GALNT5, GASK1B, GATM, GBP1, GBP2, GBP5, GCNT3, GFAP, GGT1, GGT6, GJB2, GLI3, GLIPR1, GNA15, GPC6, GPER1, GPM6B, GPR141, GPR143, GPR15LG, GPR85, GPSM1, GPX3, GRAMD1B, GRHL3, GRK4, GRN, GSDMC, GUCY1A1, H1-0, HAUS7, HCAR2, HEPHL1, HERC3, HEY2, HIF1A, HIVEP2, HIVEP3, HLA-B, HLA-DMA, HLA-DMB, HLA-DPA1, HLA-DQA1, HLA-DQB1, HLA-DRA, HLA-DRB1, HLA-DRB5, HMCN2, HMGA2, HMOX1, HNF4A, HPDL, HPGD, HSD11B2, HSD17B2, HSD3B7, HTR3A, ICAM1, IDO1, IFI6, IFITM1, IFITM3, IFNGR1, IGFBP2, IGFBP3, IGFBP7, IGFL1, IGFN1, IGSF9B, IKZF2, IL13RA1, IL13RA2, IL17RD, IL1A, IL1B, IL1R1, IL1R2, IL32, IL33, IL33R, IL36G, IL36RN, IL6, IL6ST, INHBA, INHBE, INPP5D, IRAK2, ITGA5, ITGAV, ITGB6, ITGB7, ITGBL1, IVL, KALRN, KANK4, KCNB2, KCND3, KCNH4, KCNIP3, KCNMA1, KCTD11, KCTD17, KDM7A, KIAA0319, KIAA1755, KIF3C, KIFC3, KLF11, KLF7, KLF8, KLHDC7B, KLHL13, KLHL4, KLK14, KLK6, KLRC1, KRT1, KRT13, KRT16, KRT17, KRT3, KRT32, KRT4, KRT6B, KRT74, KRT77, KRT80, KRT86, KRT9, KSR2, KYNU, LACTB, LAMA1, LAMA2, LAMA3, LAMC2, LAPTM5, LARGE2, LARP6, LBX2, LCN2, LDLRAD1, LEMD1, LGALS9, LGR6, LIMCH1, LIX1L, LMO1, LMO7, LNX1, LOC102724428, LOC102724560, LOC124902694, LOC124904542, LOX, LPCAT1, LRATD1, LRG1, LRRC7, LRRC75B, LRRTM4, LTBP1, LTBP2, LURAP1L, LUZP2, LY96, LYN, LYPD1, LYPD6, LZTS1, MAB21L4, MAF, MAFF, MAGI2, MAN1A1, MAP1LC3A, MAP2, MAPK11, MB, MBOAT1, MCRIP1, MCUB, MEF2C, MEGF9, MEIS3, MET, MICAL1, MMD, MMP1, MMP10, MMP13, MMP16, MMP3, MMP7, MMP9, MNS1, MPIG6B, MPP1, MPP2, MPPED1, MPPED2, MPZL2, MRGPRX3, MS4A18, MSC, MTSS1, MTSS2, MTUS2, MUC1, MUC15, MXD1, MXRA7, MYB, MYEOV, MYO15B, NAALADL2, NABP1, NAMPT, NATD1, NAV2, NAV3, NDRG1, NEBL, NEDD9, NEFL, NEK6, NES, NFAM1, NFKB2, NFKBIA, NFKBIZ, NGEF, NIPAL4, NLGN2, NLRP1, NMU, NNMT, NOSTRIN, NOTCH2NLA, NR2F1, NREP, NRG2, NT5E, NT5M, NTF3, NTRK2, OCLN, OGFRL1, OLFM1, OLFM4, OLFML2A, OLR1, OMD, OPLAH, OR2I1, OR4C6, OSBPL7, OSMR, OTUB2, P2RX4, P2RY6, P4HA1, PALM, PANX2, PAPPA, PAPPA2, PBX1, PCDH15, PCDH18, PCDH9, PCDHGA2, PCK2, PDCD1LG2, PDE3A, PDIA5, PDZD4, PDZK1IP1, PEA15, PFKFB3, PGF, PGLYRP4, PGPEP1, PI3, PIANP, PIERCE2, PIK3C2G, PIK3IP1, PKIB, PLA2G2A, PLA2G4C, PLA2G4E, PLA2G5, PLAAT2, PLAT, PLAU, PLB1, PLCE1, PLCXD3, PLD6, PLEKHA6, PLEKHA7, PMEPA1, PMFBP1, PNCK, PNPLA3, POFUT4, POLB, POLD4, PORCN, POU2F3, PPARGC1A, PPBP, PPFIA4, PPFIBP2, PPM1H, PPM1L, PPP1R3B, PPP1R9A, PPP2R5B, PRDM1, PRDM8, PROS1, PRR15, PRR15L, PRR32, PRSS1, PRSS22, PTGS2, PTP4A1, PTPRQ, PTPRZ1, PWWP3B, RAB11FIP5, RAB31, RABAC1, RAET1L, RAPGEF3, RASSF9, RBBP8NL, RBM20, RDH12, RELB, REPS2, RETREG1, RIBC2, RNASE7, RNF223, RORB, RPP21, RPS6KA2, RRAS, RTKN2, S100A12, S100A4, S100A7, S100A7A, S100A8, S100A9, SAA1, SAA2, SAA4, SACK1A, SAMD11, SAMD4A, SAMSN1, SAPCD1, SAPCD2, SAT1, SBNO2, SCGB1A1, SCN4B, SDC4, SDCBP2, SDR16C5, SEC14L2, SECTM1, SEL1L3, SEMA3A, SEMA3D, SEMA3E, SEMA4B, SEMA5A, SEMA6D, SEPTIN1, SERPINA3, SERPINA5, SERPINB1, SERPINB2, SERPINB3, SERPINB4, SERPINE1, SERPINE2, SERPINF2, SERPING1, SEZ6L2, SFXN2, SGK1, SGMS2, SGSH, SGSM1, SH2D5, SHANK3, SIPA1L2, SIRPB1, SKIL, SLC10A6, SLC12A4, SLC15A2, SLC16A3, SLC16A6, SLC1A3, SLC22A23, SLC22A3, SLC26A11, SLC28A3, SLC29A3, SLC2A6, SLC38A4, SLC39A2, SLC39A8, SLC6A14, SLC6A15, SLC9A7, SLC9B2, SLCO2A1, SLITRK5, SLPI, SMARCA1, SNCAIP, SNPH, SOCS1, SOCS3, SOST, SOX2, SOX4, SPOCD1, SPON2, SPRR2A, SPRR2E, SPSB1, SPTBN5, SQOR, SSBP2, SSPN, ST6GALNAC5, STAC, STARD5, STAT3, STATH, STC1, STC2, STOM, STON1, STX19, SUGCT, SUSD1, SUSD4, SYDE2, SYT8, SYTL2, SYTL5, TAPBP, TARS3, TBC1D2, TCAF2, TCF7L1, TCIM, TENT5A, TENT5B, TET1, TFPI2, TGFA, TGFB1, TGFB2, TGM1, TGM2, TGM4, THSD1, TINAGL1, TINCR, TLL2, TLR6, TMC4, TMEM132A, TMEM150A, TMEM176B, TMEM217, TMEM38A, TMEM40, TMEM45A, TMEM52B, TMEM63C, TMEM98, TMPRSS11B, TMPRSS11E, TMT1A, TNFAIP3, TNFRSF11B, TNFRSF13C, TNFSF10, TNFSF14, TNIP3, TOM1L2, TP53I11, TPBG, TPST1, TREM1, TREM2, TRIB3, TRIM2, TRIM31, TRPC4, TRPM6, TRPV6, TSHZ2, TSPAN8, TUBB3, TYMP, U2AF1, UBASH3B, UBXN8, UCP3, ULBP1, ULBP2, ULBP3, UPP1, VAT1, VEGFA, VEGFC, VEPH1, VGLL1, VLDLR, VNN1, VWA5A, VWF, WARS1, WFDC2, WFDC3, WFDC5, WIPI1, WSCD2, XDH, XKRX, XPR1, YPEL2, ZBTB7C, ZC3H12A, ZC3H12C, ZEB2, ZG16B, ZMYND15, ZNF114, ZNF253, ZNF675, ZNF804A, ZP3, ZPLD1, ZSCAN31

Column: IID3-14-e70601-s002.xlsx-Table_S2-Unnamed_12
Genes (847): ABCA1, ABCA10, ABCA12, ABCA4, ABCG1, ABCG2, ACACB, ACER3, ACKR3, ACP5, ACSS1, ACTBL2, ACTG1, ACTN1, ADA, ADAM23, ADAM28, ADAMTS12, ADAMTS13, ADAMTS4, ADAMTSL4, ADGRL3, ADM, ADM2, AFAP1L1, AGMO, AGTRAP, AIFM3, AKR1B10, ALDH1A1, ALDH2, ALK, ALOXE3, ALPG, ALPP, AMIGO2, AMTN, ANGPTL4, ANK1, ANKK1, ANKRD2, ANKRD20A1, ANKRD22, ANTXR2, ANXA3, AOAH, AOC1, APCDD1, APOBEC3B, APOL1, APP, AR, AREG, ARG2, ARHGAP33, ARHGAP42, ARHGEF6, ARID3A, ARL14, ARMCX3, ARNT2, ARPIN, ARSA, ASAP3, ASB2, ATP10B, ATP2B2, ATP6V1B1, B3GALT5, BACH1, BASP1, BBOX1, BCL2A1, BCL3, BCL6, BEX2, BEX5, BFSP1, BGN, BHLHE41, BIRC3, BMAL2, BMP3, BMP4, BMP7, BNIP3, BRINP3, BSN, C1QTNF1, C1R, C1RL, C1S, C22orf23, C3, CACNG4, CADM2, CAPN5, CAPN8, CARMIL2, CASP14, CASP5, CASQ2, CASZ1, CBARP, CBLN3, CBR3, CBX6, CCDC3, CCDC69, CCDC71L, CCDC85A, CCL5, CD14, CD160, CD47, CD55, CD59, CD74, CD83, CDC42EP5, CDH10, CDH3, CDK11A, CDKN2C, CEACAM5, CEACAM6, CEBPA, CEBPD, CEP112, CFAP210, CFAP61, CFB, CFLAR, CHAC1, CHI3L2, CIITA, CIMAP1B, CLDN17, CLDN8, CLIC3, CLIC4, CLMN, CLU, CMKLR2, CMTM3, CNBD2, CNGB1, CNTNAP1, COL12A1, COL16A1, COL5A1, COL5A3, COL8A1, COL9A2, COXFA4L2, CPA4, CPD, CPVL, CRACDL, CRNN, CSF1, CSF3, CSN2, CSRNP1, CSTA, CTSB, CTSC, CTSF, CTSS, CXCL1, CXCL16, CXCL3, CXCL6, CXCL8, CYB5R2, CYP24A1, CYP26A1, CYP26B1, CYP27B1, CYP2B6, CYP2F1, CYP4B1, CYP4F12, DAB2, DAPK1, DAPL1, DCN, DDN, DENND2B, DENND5B, DEPP1, DGAT2, DHRS12, DHRS7, DIPK1B, DISP1, DISP2, DKK1, DLX5, DLX6, DMC1, DMRT2, DNAJB9, DNASE1L3, DOCK11, DOCK8, DPYD, DRAM1, DRD5, DSC1, DSG1, DSG4, DUSP8, DYRK3, DYSF, E2F2, E2F8, EBI3, ECM2, EDAR, EDN1, EDN2, EDNRA, EEPD1, EGFL6, EGLN3, EGR1, EIF5A2, ELK3, EML5, EMP1, EN1, ENKUR, ENO2, ENTPD3, EPHB1, EPN3, ERN1, ERO1A, ERO1B, ETNK2, ETS1, ETS2, ETV5, EYA1, F2R, F3, F5, FAAH2, FAM167A, FAM167B, FAM222A, FAM78A, FAM89A, FAP, FBP1, FBXO32, FCGRT, FDCSP, FERMT1, FGD2, FGF11, FGF13, FGF14, FIBCD1, FIBIN, FILIP1L, FKBP5, FLI1, FLOT2, FMO1, FMO2, FMO3, FN1, FNDC3B, FOLR3, FOS, FOSB, FOXN1, FOXO6, FOXP2, FREM2, FUT3, FZD8, GABRP, GALC, GALNT5, GASK1B, GATM, GBP1, GBP2, GBP5, GCNT3, GFAP, GGT1, GGT6, GJB2, GLI3, GLIPR1, GNA15, GPC6, GPER1, GPM6B, GPR141, GPR143, GPR15LG, GPR85, GPSM1, GPX3, GRAMD1B, GRHL3, GRK4, GRN, GSDMC, GUCY1A1, H1-0, H3C2, HAUS7, HCAR2, HEPHL1, HERC3, HEY2, HIF1A, HIVEP2, HIVEP3, HLA-B, HLA-DMA, HLA-DMB, HLA-DPA1, HLA-DQA1, HLA-DQB1, HLA-DRA, HLA-DRB1, HLA-DRB5, HMCN2, HMGA2, HMOX1, HNF4A, HPDL, HPGD, HSD11B2, HSD17B2, HSD3B7, HTR3A, ICAM1, IDO1, IFI6, IFITM1, IFITM3, IFNGR1, IGFBP2, IGFBP3, IGFBP7, IGFL1, IGFN1, IGSF9B, IKZF2, IL13RA1, IL13RA2, IL17RD, IL1A, IL1B, IL1R1, IL1R2, IL32, IL33, IL33R, IL36G, IL36RN, IL6, IL6ST, INHBA, INHBE, INPP5D, IRAK2, ITGA5, ITGAV, ITGB6, ITGB7, ITGBL1, IVL, KALRN, KANK4, KCNB2, KCND3, KCNH4, KCNIP3, KCNMA1, KCTD11, KCTD17, KDM7A, KIAA0319, KIAA1755, KIF3C, KIFC3, KLF11, KLF7, KLF8, KLHDC7B, KLHL13, KLHL4, KLK14, KLK6, KLRC1, KRT1, KRT13, KRT16, KRT17, KRT3, KRT32, KRT4, KRT6B, KRT74, KRT77, KRT80, KRT86, KRT9, KSR2, KYNU, LACTB, LAMA1, LAMA2, LAMA3, LAMC2, LAPTM5, LARGE2, LARP6, LBX2, LCN2, LDLRAD1, LEMD1, LGALS9, LGR6, LIMCH1, LIX1L, LMO1, LMO7, LNX1, LOC102724560, LOX, LPCAT1, LRATD1, LRG1, LRRC7, LRRC75B, LRRTM4, LTBP1, LTBP2, LURAP1L, LUZP2, LY96, LYN, LYPD1, LYPD6, LZTS1, MAB21L4, MAF, MAFF, MAGI2, MAN1A1, MAP1LC3A, MAP2, MAPK11, MB, MBOAT1, MCRIP1, MCUB, MEF2C, MEGF9, MEIS3, MET, MICAL1, MMD, MMP1, MMP10, MMP13, MMP16, MMP3, MMP7, MMP9, MNS1, MPIG6B, MPP1, MPP2, MPPED1, MPPED2, MPZL2, MRGPRX3, MS4A18, MSC, MTSS1, MTSS2, MTUS2, MUC1, MUC15, MXD1, MXRA7, MYB, MYEOV, MYH16, MYO15B, NAALADL2, NABP1, NAMPT, NATD1, NAV2, NAV3, NDRG1, NEBL, NEDD9, NEFL, NEK6, NES, NFAM1, NFKB2, NFKBIA, NFKBIZ, NGEF, NIPAL4, NLGN2, NLRP1, NMU, NNMT, NOSTRIN, NOTCH2NLA, NR2F1, NREP, NRG2, NT5E, NT5M, NTF3, NTRK2, OCLN, OGFRL1, OLFM1, OLFM4, OLFML2A, OLR1, OMD, OPLAH, OR2I1, OR4C6, OSBPL7, OSMR, OTUB2, P2RX4, P2RY6, P4HA1, PALM, PANX2, PAPPA, PAPPA2, PBX1, PCDH15, PCDH18, PCDH9, PCDHGA2, PCK2, PDCD1LG2, PDE3A, PDIA5, PDZD4, PDZK1IP1, PEA15, PFKFB3, PGF, PGLYRP4, PGPEP1, PI3, PIANP, PIERCE2, PIK3C2G, PIK3IP1, PKIB, PLA2G2A, PLA2G4C, PLA2G4E, PLA2G5, PLAAT2, PLAT, PLAU, PLB1, PLCE1, PLCXD3, PLD6, PLEKHA6, PLEKHA7, PMEPA1, PMFBP1, PNCK, PNPLA3, POFUT4, POLB, POLD4, PORCN, POU2F3, PPARGC1A, PPBP, PPFIA4, PPFIBP2, PPM1H, PPM1L, PPP1R3B, PPP1R9A, PPP2R5B, PRDM1, PRDM8, PROS1, PRR15, PRR15L, PRR32, PRSS1, PRSS22, PTGS2, PTP4A1, PTPRQ, PTPRZ1, PWWP3B, RAB11FIP5, RAB31, RABAC1, RAET1L, RAPGEF3, RASSF9, RBBP8NL, RBM20, RDH12, RELB, REPS2, RETREG1, RIBC2, RNASE7, RNF223, RORB, RPP21, RPS6KA2, RRAS, RRM2, RTKN2, S100A12, S100A4, S100A7, S100A7A, S100A8, S100A9, SAA1, SAA2, SAA4, SACK1A, SAMD11, SAMD4A, SAMSN1, SAPCD1, SAPCD2, SAT1, SBNO2, SCGB1A1, SCN4B, SDC4, SDCBP2, SDR16C5, SEC14L2, SECTM1, SEL1L3, SEMA3A, SEMA3D, SEMA3E, SEMA4B, SEMA5A, SEMA6D, SEPTIN1, SERPINA3, SERPINA5, SERPINB1, SERPINB2, SERPINB3, SERPINB4, SERPINE1, SERPINE2, SERPINF2, SERPING1, SEZ6L2, SFXN2, SGK1, SGMS2, SGSH, SGSM1, SH2D5, SHANK3, SIPA1L2, SIRPB1, SKIL, SLC10A6, SLC12A4, SLC15A2, SLC16A3, SLC16A6, SLC1A3, SLC22A23, SLC22A3, SLC26A11, SLC28A3, SLC29A3, SLC2A6, SLC38A4, SLC39A2, SLC39A8, SLC6A14, SLC6A15, SLC9A7, SLC9B2, SLCO2A1, SLITRK5, SLPI, SMARCA1, SNCAIP, SNPH, SOCS1, SOCS3, SOD2, SOST, SOX2, SOX4, SPOCD1, SPON2, SPRR2A, SPRR2E, SPSB1, SPTBN5, SQOR, SSBP2, SSPN, ST6GALNAC5, STAC, STARD5, STAT3, STATH, STC1, STC2, STOM, STON1, STX19, SUGCT, SUSD1, SUSD4, SYDE2, SYT8, SYTL2, SYTL5, TAPBP, TARS3, TBC1D2, TCAF2, TCF7L1, TCIM, TENT5A, TENT5B, TET1, TFPI2, TGFA, TGFB1, TGFB2, TGM1, TGM2, TGM4, THSD1, TINAGL1, TINCR, TLL2, TLR6, TMC4, TMC6, TMEM132A, TMEM150A, TMEM176B, TMEM217, TMEM38A, TMEM40, TMEM45A, TMEM52B, TMEM63C, TMEM98, TMPRSS11B, TMPRSS11E, TMT1A, TNFAIP3, TNFRSF11B, TNFRSF13C, TNFSF10, TNFSF14, TNIP3, TOM1L2, TP53I11, TPBG, TPST1, TREM1, TREM2, TRIB3, TRIM2, TRIM31, TRPC4, TRPM6, TRPV6, TSHZ2, TSPAN8, TUBB3, TYMP, U2AF1, UBASH3B, UBXN8, UCP3, ULBP1, ULBP2, ULBP3, UPP1, VAT1, VEGFA, VEGFC, VEPH1, VGLL1, VLDLR, VNN1, VWA5A, VWF, WARS1, WFDC2, WFDC3, WFDC5, WIPI1, WSCD2, XDH, XKRX, XPR1, YPEL2, ZBTB7C, ZC3H12A, ZC3H12C, ZEB2, ZG16B, ZMYND15, ZNF114, ZNF253, ZNF675, ZNF804A, ZP3, ZPLD1, ZSCAN31

Column: IID3-14-e70601-s002.xlsx-Table_S3-Table_S3_Differentially_expressed_genes_between_the_luteolin_group_and_the_model_group
Genes (383): ABCA1, ABCA10, ACER3, ADAM23, ADAM28, ADAM8, ADAMTSL4, ADM2, AKR1B10, ALDH1A1, ALDH1A2, ALOXE3, ALPP, ANGPTL4, ANKK1, ANKRD2, ANTXR2, APCDD1, ARHGEF6, ASB2, ASS1, ATP10B, ATP2B2, AZGP1, B3GALT5, BBOX1, BFSP1, BMP3, BNIP3, BTBD19, C1R, C1S, C3, CA9, CAPN5, CASP14, CBARP, CBS, CCDC146, CCDC71L, CCNB1, CD14, CD1D, CD74, CDC25C, CDC42EP5, CDH10, CDH3, CDKN1A, CDKN2C, CEBPD, CFAP61, CFB, CHI3L2, CHKB, CIITA, CLCA4, CLCN1, CLDN8, CLIC3, CLMN, CLU, CNGB1, CNIH3, COL1A1, COL5A1, COMMD6, CPA4, CRNN, CSF3, CSPG4, CTSB, CXCL14, CYP1A1, CYP1B1, CYP24A1, CYP27B1, CYP4B1, CYRIA, DAB2, DAPL1, DCN, DDN, DENND2B, DENND5B, DEPP1, DISP2, DKK1, DMRT2, DNAH17, DOCK8, DRD5, DSG4, DYSF, EBLN2, EEPD1, EGFL6, EGLN3, EGR1, EN1, ENDOU, ENKUR, ENO2, EPHA4, ERO1B, ETNK2, ETS1, ETV5, EXPH5, EYA1, F5, FADS3, FAM167A, FAM222A, FAP, FBXO32, FCGRT, FERMT2, FMO1, FMO2, FOXP2, FUT3, FZD8, GAB2, GBP5, GGT1, GJB4, GNG13, GOLGA7B, GPC6, GPR63, GPSM3, GPX3, GSDMC, H3C8, HERC5, HHIPL2, HLA-DMA, HLA-DMB, HLA-DPA1, HLA-DQA1, HLA-DRA, HLA-DRB1, HLA-DRB5, HMMR, HMOX1, HNF4A, HNF4G, HOXD11, HPGD, HSD11B2, HSD17B2, ICAM1, IFI44L, IGFL1, IGFN1, IL13RA2, IL1R1, IL1R2, IL32, IL33, IL33R, IL36G, INHBA, INHBE, IRAK2, ITGA4, ITGA5, IVL, JPH2, KCNH4, KCTD11, KDM4D, KIAA1755, KIF20A, KLHDC7B, KLHL4, KLK6, KRT1, KRT13, KRT16, KRT17, KRT3, KRT32, KRT4, KRT74, LAPTM5, LCN2, LDLRAD1, LOC124904542, LOX, LOXL4, LRG1, LTB4R, LTB4R2, LTBP2, LY96, LYN, LYPD6, MAB21L4, MAP1LC3A, MAPK11, MAPK15, MARCO, MEF2C, MMD, MMP13, MNS1, MPP2, MRGPRX3, MSC, MTUS2, MUC1, MUC4, MYO15B, NABP1, NAMPT, NAV3, NDRG1, NEFL, NEK2, NEK6, NEURL1B, NLRP1, NMU, NNMT, NR5A2, NT5M, NTRK2, OLFM1, OLFM4, OLFML2A, OLR1, OR4C6, OSMR, P2RY6, P4HA1, PAPPA2, PBX4, PCDH18, PCDHB11, PCDHB12, PCDHGA2, PDCD1LG2, PDE3A, PDZK1IP1, PEAR1, PGF, PIGR, PIK3C2G, PLA2G4E, PLAAT3, PLAT, PLCXD3, PMEPA1, PMFBP1, PNCK, PNPLA3, POFUT4, PORCN, POU2F3, PPARGC1A, PPFIA4, PPFIBP2, PPP1R3B, PPP2R2C, PRCD, PRSS1, PRSS3, PTP4A1, PTPRQ, PWWP3B, RAPGEF3, RASSF9, RDH12, REEP1, RETREG1, RNASE7, RORB, RPS6KA2, S100A12, S100A7, S100A7A, S100A8, S100A9, SAA1, SAA2, SAA4, SACK1A, SACK1E, SAMD4A, SAPCD2, SBNO2, SCARA3, SCGB1A1, SCN4B, SDCBP2, SDR16C5, SECTM1, SEL1L3, SERPINB1, SERPINB10, SERPINB3, SERPINB4, SERPINE1, SERPING1, SGK1, SGSH, SGSM1, SH2D5, SH3TC1, SIRPB1, SIX5, SLC10A6, SLC12A4, SLC15A2, SLC16A3, SLC22A23, SLC22A3, SLC28A3, SLC6A14, SLC9A3, SLC9B2, SLCO2A1, SLCO4A1, SLURP2, SMCO2, SMIM11, SNCAIP, SOCS1, SOCS3, SOST, SPINK5, SPRED3, SPRY3, STARD5, STC1, STOM, STON1, SYTL5, TARS3, TBX1, TCAF2, TCN1, TENT5A, TET1, TGFA, TGM1, TGM2, TGM4, TMC1, TMC6, TMEM132A, TMEM200A, TMEM45B, TMEM63C, TMEM92, TMPRSS11E, TMT1A, TNFSF14, TNIP3, TP53INP1, TREM1, TRPM6, TSHZ2, TSPAN8, TUBB3, TYMP, U2AF1, USP13, VAV3, VLDLR, VNN1, WARS1, WFDC2, WFDC5, WIPI1, XDH, ZC3H12A, ZEB2, ZNF253, ZNF385D, ZNF467

Column: IID3-14-e70601-s002.xlsx-Table_S3-Unnamed_12
Genes (383): ABCA1, ABCA10, ACER3, ADAM23, ADAM28, ADAM8, ADAMTSL4, ADM2, AKR1B10, ALDH1A1, ALDH1A2, ALOXE3, ALPP, ANGPTL4, ANKK1, ANKRD2, ANTXR2, APCDD1, ARHGEF6, ASB2, ASS1, ATP10B, ATP2B2, AZGP1, B3GALT5, BBOX1, BFSP1, BMP3, BNIP3, BTBD19, C1R, C1S, C3, CA9, CAPN5, CASP14, CBARP, CBS, CCDC146, CCDC71L, CCNB1, CD14, CD1D, CD74, CDC25C, CDC42EP5, CDH10, CDH3, CDKN1A, CDKN2C, CEBPD, CFAP61, CFB, CHI3L2, CHKB, CIITA, CLCA4, CLCN1, CLDN8, CLIC3, CLMN, CLU, CNGB1, CNIH3, COL1A1, COL5A1, COMMD6, CPA4, CRNN, CSF3, CSPG4, CTSB, CXCL14, CYP1A1, CYP1B1, CYP24A1, CYP27B1, CYP4B1, CYRIA, DAB2, DAPL1, DCN, DDN, DENND2B, DENND5B, DEPP1, DISP2, DKK1, DMRT2, DNAH17, DOCK8, DRD5, DSG4, DYSF, EBLN2, EEPD1, EGFL6, EGLN3, EGR1, EN1, ENDOU, ENKUR, ENO2, EPHA4, ERO1B, ETNK2, ETS1, ETV5, EXPH5, EYA1, F5, FADS3, FAM167A, FAM222A, FAP, FBXO32, FCGRT, FERMT2, FMO1, FMO2, FOXP2, FUT3, FZD8, GAB2, GBP5, GGT1, GJB4, GNG13, GOLGA7B, GPC6, GPR63, GPSM3, GPX3, GSDMC, H3C8, HERC5, HHIPL2, HLA-DMA, HLA-DMB, HLA-DPA1, HLA-DQA1, HLA-DRA, HLA-DRB1, HLA-DRB5, HMMR, HMOX1, HNF4A, HNF4G, HOXD11, HPGD, HSD11B2, HSD17B2, ICAM1, IFI44L, IGFL1, IGFN1, IL13RA2, IL1R1, IL1R2, IL32, IL33, IL33R, IL36G, INHBA, INHBE, IRAK2, ITGA4, ITGA5, IVL, JPH2, KCNH4, KCTD11, KDM4D, KIAA1755, KIF20A, KLHDC7B, KLHL4, KLK6, KRT1, KRT13, KRT16, KRT17, KRT3, KRT32, KRT4, KRT74, LAPTM5, LCN2, LDLRAD1, LOX, LOXL4, LRG1, LTB4R, LTB4R2, LTBP2, LY96, LYN, LYPD6, MAB21L4, MAP1LC3A, MAPK11, MAPK15, MARCO, MEF2C, MMD, MMP13, MNS1, MPP2, MRGPRX3, MSC, MTUS2, MUC1, MUC4, MYO15B, NABP1, NAMPT, NAV3, NDRG1, NEFL, NEK2, NEK6, NEURL1B, NLRP1, NMU, NNMT, NR5A2, NT5M, NTRK2, OLFM1, OLFM4, OLFML2A, OLR1, OR4C6, OSMR, P2RY6, P4HA1, PAPPA2, PBX4, PCDH18, PCDHB11, PCDHB12, PCDHGA2, PDCD1LG2, PDE3A, PDZK1IP1, PEAR1, PGF, PIGR, PIK3C2G, PLA2G4E, PLAAT3, PLAT, PLCXD3, PMEPA1, PMFBP1, PNCK, PNPLA3, POFUT4, PORCN, POU2F3, PPARGC1A, PPFIA4, PPFIBP2, PPP1R3B, PPP2R2C, PRCD, PRSS1, PRSS3, PTP4A1, PTPRQ, PWWP3B, RAPGEF3, RASSF9, RDH12, REEP1, RETREG1, RNASE7, RORB, RPS6KA2, S100A12, S100A7, S100A7A, S100A8, S100A9, SAA1, SAA2, SAA4, SACK1A, SACK1E, SAMD4A, SAPCD2, SBNO2, SCARA3, SCGB1A1, SCN4B, SDCBP2, SDR16C5, SECTM1, SEL1L3, SERPINB1, SERPINB10, SERPINB3, SERPINB4, SERPINE1, SERPING1, SGK1, SGSH, SGSM1, SH2D5, SH3TC1, SIRPB1, SIX5, SLC10A6, SLC12A4, SLC15A2, SLC16A3, SLC22A23, SLC22A3, SLC28A3, SLC6A14, SLC9A3, SLC9B2, SLCO2A1, SLCO4A1, SLURP2, SMCO2, SMIM11, SNCAIP, SOCS1, SOCS3, SOD2, SOST, SPINK5, SPRED3, SPRY3, STARD5, STC1, STOM, STON1, SYTL5, TARS3, TBX1, TCAF2, TCN1, TENT5A, TET1, TGFA, TGM1, TGM2, TGM4, TMC1, TMC6, TMEM132A, TMEM200A, TMEM45B, TMEM63C, TMEM92, TMPRSS11E, TMT1A, TNFSF14, TNIP3, TP53INP1, TREM1, TRPM6, TSHZ2, TSPAN8, TUBB3, TYMP, U2AF1, USP13, VAV3, VLDLR, VNN1, WARS1, WFDC2, WFDC5, WIPI1, XDH, ZC3H12A, ZEB2, ZNF253, ZNF385D, ZNF467
